Source: Rummagene, which extracts columns of genes from supplementary tables. Genes are given as human symbols even where the study used another organism, and not in the table's order.

Genes (589): UNC13C, LYRM4, HEXB, SFTPA2, BKGD, OR2F2, SCEL, MTUS1, GAB2, OR51E1, RNF115, ADGRV1, FSHR, SAGE1, ITGA10, SPATA6L, ULK4, PRKAB2, UGT2B15, MCTP2, CTSE, EVC, JRKL, PDE4D, ABCC9, EML6, VMA22, TRIML1, GPHRB, ARHGEF38, TRPV3, IGSF6, CCDC178, RABGAP1L, PDZK1, WDR41, PABPC4L, BBOX1, VPS53, RBFOX3, KIAA0825, OR51T1, PTGIS, PRODH, OR52I1, GYPB, PARVG, EDA2R, AGBL1, ZNF92, DYNC2H1, CPPED1, PRR32, MORN1, ZNF300, MACROD2, AGMO, SPAG11B, MMP25, OR2F1, BPIFA3, SPAG16, NIPA2, PDZD9, ZNF286A, BCO1, DDX53, ZNF600, IMP4, SLFN12, IL4R, AKR1C8, AOC1, SLC22A2, EHD3, PCDHGA8, GJA5, PUDP, WDR59, ZIM3, FHIT, PTPRT, HBG1, RARRES1, CLEC3A, MSR1, CRMP1, NDE1, SNRPN, MYH13, ATG4C, CTSB, LRGUK, ALG1, PLEKHB2, SUMF1, FLG, ARHGAP10, SLCO1B1, CRYL1, TMEM231, STK32B, ADAMTS18, PXYLP1, BCL9, POMZP3, ZNF320, CHST5, PMP22, RAD51B, ZNF736, SGCZ, PCDHGB2, NUDCD1, ZNF486, NTAN1, SMR3B, SPANXA1, CDH13, NELL1, FLG2, DGKB, KCNG4, ERC1, SETMAR, MAD1L1, LILRB1, SLCO1B3, ZNF28, GJA8, UGT1A5, FLYWCH1, TM4SF5, THADA, EEF2KMT, COMMD1, GH2, COL28A1, TBC1D5, RADIL, ALDH1L1, ZNF813, GOLGA8Q, NUDT7, PIBF1, OR52M1, CELA2A, ZNF765, OR2AG2, NIPA1, TEX101, MPV17L, ARHGAP8, SLC2A5, KLHL1, FANCM, ABCC1, TTC6, SPANXA2, MROH2A, TAFA2, WFDC1, SEMA6D, ZNF415, VPS13B, PRB2, ANTXRL, TTC39B, BARD1, DEFB107A, SUPT3H, DPY19L2, LMNTD1, ALDH1A2, ATG7, OR5P2, MPHOSPH6, SNX29, DLG2, NECAB2, ATAD3C, ARRB1, TULP2, CDRT4, MFSD1, NBPF11, GPC5, ZFP42, ZNF630, NUDT17, EEF2K, POLR3E, DCLRE1C, TXNIP, CELA2B, OR51F2, NEGR1, RMDN2, ABCA1, VAT1L, LINGO2, MTG2, AGBL4, SPATA13, ACOX3, GALC, EXOC4, GLYATL1, ARPP19, LIPI, MYO5A, IL33R, CTNS, SULT2A1, NPY4R, GLDC, PRAG1, MGAT4C, OR4C5, LPA, SDR42E2, FGGY, GLIS3, CERS3, RLN1, SERINC5, ASB3, BTBD9, ERI1, CRISPLD2, SLC25A24, IQGAP2, ANKRD34A, PDXDC1, OR52R1, MALL, NRXN1, OR5P3, HDHD5, PDPR, LARGE1, NEIL2, CHEK2, RNF216, CCDC38, OR2A25, RRN3, ZNF257, TUSC3, SPANXC, FIBIN, MBL2, SPINK5, BPNT2, ALPG, LIX1L, PLEKHH2, PROKR2, B4GALNT2, OR51L1, LRRC69, OR4A47, BMERB1, AUTS2, AKR1B15, H4C6, CSMD3, SLAMF9, PFKP, LUZP4, SP140, CD36, NXN, ACYP2, MTMR3, ANXA11, RBFOX1, RDH16, H3C7, CLCA4, STPG2, RAD51C, CMSS1, CEP89, DLC1, ZNF468, CYP2B6, IMMP2L, TARM1, NBAS, CAPZB, CTH, MMP26, ZNF573, TRIML2, ARHGAP11B, XG, UGT2A2, DOCK4, WWOX, FER1L6, NQO1, TBXAS1, SLC3A1, NEK10, MBD5, ANKRD36, MGST1, CNTN6, UGT1A8, AGR3, POLR3C, EYS, SHPK, CEACAM18, OTOGL, ATM, TMEM232, CDH18, OR51S1, H4C7, FAM170A, METTL9, PAPOLB, TRAP1, SMR3A, ZNF350, AR, KRT6C, DPP6, CYLC2, SEC14L5, C2orf80, CAMKMT, ATP8B3, CNTN4, HRG, MSH2, SYTL2, DTX2, NPL, ASCL3, C1QTNF9B, KRT33B, SELP, SPINT4, PLA2G6, POLR3GL, SLFN11, MZT2B, MAGEA8, OR2AG1, CSHL1, NBPF4, SMYD3, USH2A, CCDC171, CBR3, H2BC9, MCPH1, ZNF525, WDPCP, LIPC, VWA1, CDR2, PRKN, WDR93, FDFT1, SGCG, CSH1, PTPRD, TUBGCP5, PNPLA4, ELOA2, OR2A12, ZNF727, TVP23C, RAD52, CNTLN, INSL3, LILRB4, FOCAD, RERGL, CDC42, TEKT3, PRB1, DEFB106B, RP1L1, PALB2, CDH19, LRRC4C, OR7G3, BRCA2, SUGCT, GOLGA8H, CYP2C19, CCDC91, ATAD3A, H1-1, CLCNKA, PMS2, ZNF679, SH2D4A, PCDH15, TRPM1, CNBD1, WSCD1, MARF1, ATP2C2, FARS2, ZNF347, SIGLEC6, TBC1D22A, SFTPA1, GSTA2, AKR1B10, DIAPH3, IL32, TUBA3E, PREPL, SDK1, ZNF607, DEFB107B, DSEL, CKMT1A, PSG9, AASS, HS3ST3B1, MSMB, DEFA4, WFDC3, PUM3, GCNT2, MOSMO, TANGO2, ANKS1B, TEKT5, IQCC, MUC15, OPRPN, COL4A2, SLFN13, NREP, PCDHGB4, ANGPT2, CYP2C18, MEIG1, MMRN1, PTGER3, PLGRKT, WDR72, TRANK1, ANKRD35, NLRP5, CRPPA, MAGI1, ZNF670, GPRIN2, PEX11B, BRCA1, KDM4C, OR2A14, GYG2, LILRB5, AKR1B1, KLHDC4, BUB1, ALPP, COMT, CEP20, KCNE3, OR6C1, TRIM32, GSTA1, APOBEC1, PIAS3, RPH3AL, HBD, DEFB103B, OCM, MMD2, F2RL2, GRAMD1C, VCX, BTN3A3, MERTK, IRGM, PRR23D2, CATSPER2, MTHFD2L, USHBP1, LPP, MEAK7, APOL3, CDKAL1, GYPE, COMMD10, ZNF737, KIAA1586, IL33, BPI, P2RX7, LILRA2, EFCAB6, UPK3B, TRIM68, FMN1, CAPN14, CCDC170, ADGRE1, GRIP1, SLC38A8, EFCAB13, UGT1A4, CD160, NLRP2, SYT15, OR52I2, MALRD1, PTPN18, PAMR1, SLC23A2, OR1A2, SEMA3D, ANO3, GPR78, UGT1A6, ATAD3B, FOXB1, APOBEC3G, ZNF385D, MYH11, HBG2, STAT3, ABCC6, UGT2A1, ACP6, CDIN1, DPYD, NCKAP5, OTOA, MIPEP, CABS1, RBM8A, VWA3A, MYOM2, ASTN2, C16orf95, STS, NLRP8, SP140L, FILIP1L, TNFRSF19, UGT1A7, RNLS, PTCHD3, GRM7, GRID2, OR2A5, ZFP37, MFHAS1, ADAMTS17, DEFB4B, AGAP1, UGT2B10, PRR23D1, BTN2A1, VWDE, SLC28A1, CSMD1, FMO5, ZNF804B, THSD7B, SMPD4, UQCRC2, GYPA, OR2A2, DMD, ZNF160, CYFIP1, SLCO1A2, DGCR6, CHRNB3, ACSM2B, NPFFR2, SNTG2, OR6B1, RPS9, NPHP1
Column: 42003_2021_2990_MOESM3_ESM.xlsx-ST18-Supplementary_Data_18_Gene_burden_for_deletions_by_subtype
Caption: After quality control we detected a mean of 2.9 deletions (standard deviation 1.6) and 2.**5**  Supplementary Data 1-21

Genes (1398): ZNF841, LYN, PLEKHD1, LIAS, RAI14, POLR3E, ZNF613, DDTL, RCAN1, ENOX1, SYK, CSF2RA, PLN, BRIX1, CLBA1, VSIG4, BMX, MARF1, NPIPA5, LYG1, PCM1, MCF2, TWSG1, OR52B6, FRMPD4, ROS1, CORO7, BLTP3B, HSFX1, DMXL1, YY2, DHX8, TAF11, TRIM34, VCX, USP9X, GUCA1C, FGFR2, AK3, PRKDC, SCLT1, ADGRE1, WASHC2C, DYDC1, FPR3, ORM1, MBD3L5, FPR1, CIMAP2, ATP2C2, KIF26B, AGTPBP1, CYRIB, THAP7, KIAA1586, CMPK1, ACTRT1, SLC30A10, KDM6A, RAB39A, SLC16A14, TVP23C, SSX5, KMT2C, MIF, KLHL13, DENND4C, LPAR4, GRK3, MAGEE1, TMEM231, TUBA3D, MTNR1A, TANGO2, NUP98, HS3ST3B1, ACOT11, ZNF700, HDHD3, CHIC1, MAMLD1, ACAD10, GYG2, SMIM11, STEAP1, FGA, AADACL3, GLIS3, RXYLT1, AIFM3, YY1AP1, DSG4, SLC39A14, ARAP2, RCOR1, L3MBTL4, FUT6, SFSWAP, C1GALT1, IL1RAPL2, FPR2, SLC2A14, LGALS8, ZMYM5, PDZD9, DIS3L2, MBD3L3, CETN2, TUSC3, DEFB136, CD300A, JADE1, ABCC1, SIMC1, PI4KA, SACK1E, BTRC, ATP12A, ACER2, SSX2, AK8, LZTR1, FBXO36, KCNMB3, MAP2K3, GPR142, KNG1, VCX3A, BRCA1, FOXR2, MAPK3, TMEM158, POLA1, PADI3, VCX2, ZNF81, PDZK1, PNMA3, FAM47B, MCPH1, EML1, NLRP12, VPS53, CPXCR1, INTS6L, RINL, TCTN2, GPRASP3, PLD4, IGLL1, VMA21, ATP5MK, TBC1D25, EHF, LRRC28, MAST2, GOLGA8A, MAGEC1, TLN2, DEFB135, SRPX, PRKX, ALPG, FMO5, OR4C5, ESRRG, BCLAF3, KLHL22, LIX1L, VEGFD, ELK1, DMD, TANC1, CHRFAM7A, SVOP, RYR2, CT55, CFAP47, APBA1, KIFC3, CD300LB, MAD1L1, ZNF682, P2RX6, ZNF525, HK2, CREM, H2AP, ADAMTSL3, MTMR1, HEATR5A, PRORP, C8orf34, REEP1, CD300LF, LGR5, UGDH, SWT1, ZFPM2, UFD1, LAPTM5, MFN1, NCOA4, ZNF695, GPHRB, DPP6, RASGRP3, ZNF160, FGL1, SLCO1A2, CYBB, CGNL1, SH3RF1, SEMA5A, POLR3GL, CCDC91, POLDIP3, GRIN2A, AFF1, SDR42E2, OXA1L, ITIH6, SDK1, SPNS3, NXF3, FDFT1, SYAP1, XG, FAM185A, UBE2G1, WWC3, FAM8A1, CACHD1, CD6, MFSD6, SP140, SCN7A, STK38L, DISC1, ARHGAP15, ZNF554, ZNF763, TCEAL4, GPM6B, PRODH, LILRB2, PIR, NPAT, MAFF, PDE4D, POMZP3, NPHP1, TTC23L, H6PD, GALNT11, TSSK2, POLR1A, ANXA8L1, NLRP11, ZNF350, TCEAL9, CD160, C21orf140, CFP, PNPT1, LILRA4, PPP3CC, ZDHHC8, GP6, GPBP1, ACP6, AFDN, PDS5A, MYH8, OR52D1, B3GALNT2, FIMP1, ANKRD9, CHEK2, JAK2, BTG3, PCLO, ARHGAP10, MAPKAPK5, CPAMD8, CNKSR2, AKAP14, SAGE1, SLC10A2, GMDS, MT1B, SPECC1L, GYPE, TTLL2, RARRES1, TSC22D3, OR4X2, TRARG1, BSPRY, SYT15, UXT, CALN1, ELOVL6, SRBD1, ZNF626, HIPK3, IRAG2, AGPAT4, DTX2, MUC4, TTC8, TTC19, COL28A1, SI, RBFOX1, SP140L, VPS13D, PDE11A, IGSF1, SUSD2, CEP85L, NPY4R, TMSB15B, ZNF449, PAPOLG, LARGE1, DNER, DCLRE1C, SV2C, AMELX, CLNK, FBXW4, GNB4, NTF3, VANGL1, ZNF614, ASAH2B, CDH13, MZT2B, PICALM, CDK13, YWHAE, UPB1, CNTN4, RNF135, DEFA5, PACRG, MCHR2, MSR1, CCDC74B, ATP6AP1, NPBWR1, IGBP1, FAM117B, ATP7A, ATR, NPIPA1, PPP1R13L, WWOX, BMP8B, ZAR1L, TSPYL2, CARHSP1, SLC7A4, TEX11, GPR82, MXRA5, SGSM1, MTMR10, BHLHA9, ORM2, ZNF555, P2RY1, CXCL2, DYDC2, SLC6A3, PPEF1, VIT, SYNE1, RTN4R, TEX47, PMP22, TTC4, NOMO1, PNPLA4, STXBP6, ARSD, SPANXN5, NUTM2E, PIK3CB, RABEP2, TJP2, ZNF862, ANXA11, BBS9, NEMP2, DGKB, CDR2, SSX2B, ALDOA, CYP2D6, CYP2R1, BTN2A1, FERMT2, TBCE, PACSIN2, DEPTOR, SH3D19, ADARB2, MT1F, RASGEF1C, SLCO1B1, MALRD1, TRDN, LEPROT, DEFA4, HUNK, CABIN1, WHRN, ELOA2, GSDMA, RTL10, ANKRD35, SMS, WDR13, UQCRC2, UGT2B10, MAGEA8, MGMT, PSPC1, RRN3, SIRT2, SHLD1, PTPN20, SYN3, PDE3B, RTL9, OR2G3, COL4A4, KIF1A, C1QTNF9, ZNF439, C1QTNF9B, LIAT1, MSMB, PIAS3, ZNF66, CNR1, SLC25A24, BMAL2, PXDN, TRPM2, OR4C3, DERL3, CXADR, ACTR1B, EAPP, ANKRD44, ASAP1, ZNF28, ARL17A, XK, VWF, TTC22, THBS2, ABCC4, WDR70, TTYH2, ABAT, CHRM3, DPRX, ATF7IP2, GPRASP1, GPR34, RAB37, HSD3B2, PTPN2, ZNF679, S100G, SULT2B1, MYC, NRP1, TECPR2, PSD3, FAM156A, CSTF3, STXBP5L, ESS2, BCR, MAGED2, PPIE, RAP1GAP2, NRCAM, BLK, FOXQ1, TTC23, TLCD3B, GLDC, PDXDC1, SAMSN1, CD300E, IMMP2L, STARD8, SLIT1, CSPP1, MMP11, GOLGA6L2, PGM5, OTUD7A, TUBA3E, CHORDC1, NIPA1, FAM149A, TFB2M, ARRB1, TNFRSF19, SLC35F2, AKR1C2, DCAF8L1, OR52K2, SYN1, IGSF11, RGPD6, SPNS1, F2RL1, COL27A1, COBLL1, DLG3, WASHC2A, PRRG1, ZNF182, OR6B1, SORBS2, MYH11, PIP5K1B, SMYD3, AHR, RAF1, KIF13A, PASD1, MOSMO, LAMA1, VCX3B, TCEAL1, IGSF6, FKBP6, LILRA3, SLC2A9, BTN3A3, CCT8L2, PRAMEF12, INSR, PDPR, AIPL1, FMR1NB, NXN, CUL5, TIMM22, DEFA1B, GRID2, RNF130, GPRIN2, IDS, ERAP1, TNR, KDM4C, DPY19L2, ZNF736, FAN1, AWAT1, AGPAT5, CFAP91, GLRA2, ANKFY1, PLEKHA5, NBPF11, TMEM35A, FMN1, ZNF45, CTPS2, RRM1, CYP2C8, MYO18B, GDF3, OXCT2, LNPEP, EFHC2, ANKRD30BL, LRRC37A2, HBG1, MAGI1, MAGEA9B, XRCC5, RDH13, TSPAN8, TCEAL5, OR2A5, SPAG16, KIAA1217, SOX7, ZNF415, ZNF616, METTL9, APBA2, NBN, GRIN3A, PRPS2, RLN1, MAP3K4, GAB4, CMA1, SLC2A11, DEFA3, CRLF2, GK5, OR13H1, ASAH2, FGF13, AP3S1, ITM2A, IFT22, GTF2H3, MYH1, MAGED4, RSU1, STK32B, DEFB134, ZSCAN5C, ZDHHC15, OR2A12, MAGED1, GPHRA, TRIML1, CXCL5, BRCA2, TBL1XR1, RPS9, SNX29, LRRTM3, TBC1D22A, ACE2, PPFIBP1, CLPTM1L, DGCR8, HECW2, MEAK7, LRBA, ARPP21, TRPC5, XRN1, ZFR2, CSMD2, YPEL3, MID1, IL4R, CDC42EP3, SHROOM4, LSP1, C8orf48, FANCM, CDC42, PDE8A, BEX3, MAGT1, SHMT1, STS, ANKRD12, IL32, RPS3A, LINGO2, UBQLNL, ZNF75D, MAGEB2, ENOX2, PHF8, GABRA3, HK3, GJA5, SLCO4A1, PHEX, RAB40A, SPANXD, COX10, AKAP13, GPRASP2, TMTC2, NFATC2IP, TLR3, HAO2, IL5RA, ANOS1, EIF1AX, ARL17B, CLDN12, C22orf42, LVRN, PLCB1, NSUN7, LILRB3, PIK3R3, HAPSTR1, PRDM16, KANSL1, ANKS1B, MAP4, AQP12B, NCKAP5, SPANXA2, PAK5, P2RY4, RPL39, DOC2A, UNC93A, ANKS1A, TMEM186, IL13RA2, ZNF727, ZNF804B, TFDP2, HEPH, DPCD, TCEAL8, GCNT2, MATN1, TMEM69, ZNF557, OR2A14, VWA3B, BRDT, RIMBP3, ETV4, ZNF765, THSD7A, CHN2, REPS2, SMG1, P2RY10, AEBP2, CARD11, ANTXRL, USP31, TTC28, GAB1, OTC, GNL3L, LUZP4, GYPB, DYNLT3, KIF19, SGMS1, TRPM1, ADA2, KRT84, A4GALT, MTAP, MRM3, MIPEP, PUDP, SLC16A10, WDR64, GAREM1, C22orf23, ZNF286A, CEP20, DOCK1, MYH6, MICALL1, MAP7D2, BTK, ZNF491, TBL1X, ZNF440, TMEM131, HCCS, MBTPS2, ASMTL, ALDH3B2, EDA, POLL, CHST5, FIBIN, GAS7, SPNS2, SNTG1, DPYS, FXN, INO80E, ADAMTS2, TCP11L1, NLRP9, RBMXL3, CYP2C19, SUMF1, MYT1L, HBG2, PLS3, RAB5A, F8, NKAP, AGBL1, RGS7, RGL4, DLG2, CD300LD, IL3RA, ACACB, ATP6V0D2, TERT, BANK1, ZNF347, MAP3K15, LPA, ZNF577, PLD5, MTX2, TFDP3, PARS2, SLN, SGCG, HSFX2, TGFBR3, FHIT, MT1H, COMT, CXCL3, CNTN6, TTC27, KCNE2, GRM7, MGAT4C, ALPP, TMPRSS11E, LCP1, PIWIL1, BHMT, OR2F2, PPP2R5E, ARGFX, CEP170, CEACAM6, STK26, SLC19A3, CD19, SKA1, CDKN3, PTPRM, ABCC6, ZNF670, PLEKHB2, ZNF669, TMEM185A, XIAP, FAM47A, YWHAG, SCARF2, EOLA1, GK, STEAP2, PRKACG, TTYH1, SCCPDH, CCL3, GYPA, TCAF1, SARAF, ST6GAL2, NLRP7, RAD51B, SSX7, RCL1, CAPN6, SORCS2, PRR32, DOCK11, CYFIP1, TFRC, ARL13A, TRIM16, XRCC2, GPRC5C, TIMM23, MED15, CAP2, RPL38, EDA2R, MT1G, GPR174, CNTLN, G6PD, TRIM6, NSDHL, ANKRD17, TLCD3A, BCO1, VWA8, OR2A25, LAMA5, RTL3, PTPN18, IL13RA1, B3GLCT, SETD4, EXOC4, XAGE5, TMEM268, ACTRT2, TUBGCP5, RNF138, MTOR, ARHGAP11A, REV3L, GSTT1, CLTRN, GSTM2, RPL10, RB1CC1, ZNF93, ATP11C, LILRB1, NLRP4, TBX6, PDHA1, ARHGEF4, KAT2B, NUP155, AADACL4, POLE4, CPVL, DGAT2L6, RBM8A, KLHL34, XKRX, DMGDH, PRPSAP2, IKBKG, WDR36, SOWAHC, DZIP1L, RHOJ, ZNF649, TMEM31, BCAT1, OR2A2, CYB5D2, TCEANC, PLAC9, CDK14, MAGEA9, PRPH, DACH2, AGAP1, SLC3A1, ARVCF, CAMSAP2, PF4, ZNF74, TAB3, C22orf39, IGF1R, PRIM2, BCL9, PMM2, CLTCL1, RPF2, SUGCT, CRTC3, OR51M1, LUZP2, LILRB4, MAGEA12, AQP12A, OPHN1, MORF4L2, CEP164, VMA22, GJA8, TRMT2B, DSG3, KRT86, SLC22A2, RPS6, SLC25A26, CDRT4, SLC60A2, MRPL1, APBB1IP, GUSB, DHRS3, PPP2R3C, TCEAL7, FAM168B, ZNF813, MEIG1, OR4X1, DIAPH2, SPANXC, GDPD3, HDAC9, KLC3, CYP2C9, PP2D1, PPP4C, TRIM21, FAM131C, LTA4H, SERPIND1, FBXO40, POLR3C, INSL6, MTM1, DEFA1, PARD3, RFLNB, ZFX, OR4A47, ANKRD36, IMP4, SH2D4A, ZNF486, KLHL27, MYOM2, ZNF320, XAGE3, CLCNKB, MBD3L2, UBQLN3, NTAN1, ZNF473, MBD3L4, USP7, ARMCX5, ATG5, DLC1, FAT1, LILRA5, DYNC2H1, KBTBD11, VWA3A, MALL, GDI1, VAV3, GOLGA8N, RPS6KA2, TCEAL3, NDUFV1, ICA1, RFPL2, DAPL1, AFF2, EPSTI1, ALDH2, AKR1C1, NDP, TERF2IP, MZT2A, EGFL6, VGLL4, MCF2L, YTHDC2, APOO, FAM9A, MYH4, SFTPD, TXNRD2, EZHIP, BTBD8, PPBP, PIK3C3, QPRT, PDE1C, TUFM, ZZEF1, ARL15, OR2F1, NUDT8, ZNF331, TMEM254, FGD1, CLDN5, RBM28, KLRK1, MERTK, ZNF665, PPM1K, LLGL2, TSPAN7, PIK3CA, ADAMTSL1, NLRP5, SLC7A13, SPATA13, MAGEA1, THADA, PRKAB2, SSC4D, RTL5, NIPA2, BAZ1A, GABARAPL2, CD36, CTSB, KLHL4, GEMIN4, RNF216, BEX4, ATM, SYNM, FAM50A, ZDHHC2, PBDC1, ITGA10, SKAP1, ARSF, KLF8, ERCC2, MSH2, DPPA3, RANBP1, ZMYM2, SNRPD3, ZNF615, CSMD1, PDK3, SDHB, FAM9B, LIMS3, SLC5A1, POLQ, RNF115, NUTM2B, DRICH1, DDX19A, FAM156B, RPL9, BHMT2, ZNF468, ZP3, DYNC2LI1, XKR3, UGT2B11, SMCO2, KLB, DEFA6, IQGAP1, GOLGA8B, DGCR2, NRK, LDOC1, YPEL2, MTUS1, ATP6V1G1, LAT, RCBTB1, RAD1, TRAPPC8, XDH, PTHLH, ZNF630, TMEM255A, MAGED4B, SHCBP1, CNST, MROH7, CALHM1, LRRC75B, UPF3B, MSL3, ZNF92, CXorf66, GUCD1, CFAP107, PTPRJ, VRK3, PINX1, PCDH11X, MYH13, LHFPL1, ZNF90, DIPK1C, LPCAT1, ZNF432, CCSER1, CUBN, RGPD5, COX18, ARSH, KCNE1, CLCN4, LILRA6, ARSL, POM121, BIRC6, PAK2, CPLANE1, LRCH2, GSTM1, ABCA1, STRN, ADGRG2, LRRC30, PRKCE, SH3GL2, SLC5A10, CCDC102B, RBM19, ZNF275, NDE1, NLRP8, CERS3, ACSM2B, SYTL5, EOLA2, CALHM2, TXNIP, AGAP9, CDH1, COMMD10, RNF125, ARHGAP6, CBR3, ERAP2, ANKRD34A, PLA2G6, DLGAP1, OR4B1, FRMD1, MPHOSPH8, SHROOM2, RTKN2, MRPL35, UPK3B, THSD7B, NBPF6, GPR143, KCNIP4, SMPX, ERC1, YIPF6, XXYLT1, OR52B4, NUP153, MAPK9, TMX3, USP25, PDCD11, BBOX1, DGCR6, PTPRN2, NUDT17, H2BW1, TYW1, RPH3AL, ARL14EPL, NLGN4X, CUL2, TRIP12, C22orf15, SH3KBP1, PRKN, ZNF70, ZNF185, HTR2C, TRMT1L, ALKAL1, TBX10, LEPR, NGRN, SMIM14, NFAM1, SLC7A7, USP18, MPV17L, BTBD17, ATAD5, ZNF774, ACY3, TRIML2, AGMO, IL1RAPL1, GALNT17, CPA6, H2BW2, GNG7, UPRT, PTCD3, CA5B, ARFGEF1, RUNX1, MT1E, PWWP3B, EYS, MT1A, HAUS6, TEX101, DOP1B, CSAG1, CD9, CASK, ARHGAP28, ZNF124, DEFB1, NFKBIA, XYLT1, PARP4, ARHGAP11B, DDT, TENM1, SPPL2A, TAFA2, TAMM41, SNRPC, SLC39A9, N4BP2, PHKA2, ABR, MAGEC3, ADORA2A, DCAF12L1, NCOR1, SPSB1, GPR39, MAGEA11, TRPM7, UGT2B15, BLTP3A, WDR1, MORN1, SMPD4, LILRB5, IMMT, ASB9, OR4C13, CRLF3, ZNF639, LTBP1, DLGAP2, SLC5A4, SACS, GOLGA8S, SMARCB1, GPCPD1, AGAP4, CAST, KIF25, TGS1, OR4C12, PKN2, PGPEP1L, EEF2K, CRKL, GPBP1L1, ADAMTS17, NXPH1, BUB1, FAM177A1, GPR173, LANCL3, TRIM61, MT1X, AMER3, DAO, GLYATL1, EPHX4, ARL4D, TRIT1, KCNS3, MT1M, NLRP13, PRKCZ, TMEM132D, PEX11B, FAM47C, BMERB1, SLC1A1, GNB1L, ANXA8, ADAMTS18, MORC1, SACK1G, ARHGEF10, AR, ANKMY1, OR4S1, MMP17, OTOA, FRY, CASQ2, KRT8, TSPAN9, HSPH1, ANO2, ZFP42, CD300C, SPANXA1, SLCO6A1, MMP25, BEX2, GLOD4
Column: 42003_2021_2990_MOESM3_ESM.xlsx-ST19-Supplementary_Data_19_Gene_burden_for_duplications_by_subtype
Caption: After quality control we detected a mean of 2.9 deletions (standard deviation 1.6) and 2.**5**  Supplementary Data 1-21

Genes (13): BRCA1, MAD1L1, ATM, MEAK7, NPHP1, PNPLA4, CHEK2, DNAJC15, PCDHGB2, RSU1, ZNF320, BRCA2, ZNF439
Column: 42003_2021_2990_MOESM3_ESM.xlsx-ST21-Supplementary_Data_21_Bayesian_False_Discovery_Probabilities_BFDPs_for_gene_burden_results
Caption: After quality control we detected a mean of 2.9 deletions (standard deviation 1.6) and 2.**5**  Supplementary Data 1-21

Paper: PMC8766486 (part 3 of 3)
